Gene lists read by software from the paper's tables and supplementary files (Rummagene). Names were converted to human gene symbols, whatever the organism studied; row order is not kept.

Genes (32): ABCD3 ACADL ACSM3 ADCK5 AIFM1 ATPAF1 BAD BCS1L BNIP3 CLPB CYC1 DNAJC4 FASTK FHIT FKBP10 GFM2 GLS2 GRSF1 HMGCL IMMT LARS2 LRPPRC LYPLA1 MFN2 NDUFS1 NDUFS4 PABPC5 SCP2 TDRKH TFAM THEM4 TSPO
Column: fphar-15-1387569.nxml-TABLE_1-Gene

Paper: PMC11061425
